Paper: PMC10699509 (part 2 of 2)
Source: Rummagene, which extracts columns of genes from supplementary tables. Genes are given as human symbols even where the study used another organism, and not in the table's order.

Column: res-133-1022-s005.xlsx-YAPvsWT_FIG_6BC-Unnamed_5
Genes (989): KSR1, PIEZO2, SSH3, AOX1, TPBG, ITPR2, FBLN5, CDK5RAP3, ADGRE5, RALGAPA2, LOC102724594, ITGA3, RASSF4, ARL17B, DPYSL3, CD2AP, SPTBN1, VAMP2, GBE1, DPP4, VAMP1, SPEG, PPWD1, AFAP1, CD44, EHD2, SEMA3A, ATP6V0A4, SPRY2, CDR2L, CADM1, PRKD1, HOXD8, NT5C3A, ARHGEF2, NRG2, CNOT3, LOXL3, UCP2, C1orf198, TRIM3, ADIPOR2, BHLHE41, KRT18, ITGA1, REP15, NCEH1, RAB11FIP2, ARL4D, SLC37A1, TAP2, NIBAN2, PALM2AKAP2, MGLL, STXBP6, PDGFB, CCND1, MAN1A1, KRT7, NFKBIL1, ARL4A, PSEN2, LTBR, GASK1B, LIFR, TRAF4, CCND2, KLF3, PEA15, NAXD, PCDH18, TMSB4Y, PLOD2, EPS8, ADD3, BDNF, SIX4, EIF5A2, TGM2, RPL27, KLF16, MED13, TSC22D2, ARMCX4, PAWR, GLRB, NHERF2, AJUBA, CAPN2, SORT1, RHOC, MACF1, MGARP, ENC1, HEG1, PTPN14, TMEM63B, MNMIP1, MAFK, SAP30, TP53BP2, ARL5B, C1orf115, OSGIN1, RNF39, ME2, PCDHGC3, C1orf21, VPS13D, CAVIN1, CAV1, CA13, LOXL1, CLMN, FN1, ADAMTS4, ATP2B4, ERCC1, MICAL1, TAF10, SPOCK2, SMDT1, TBC1D10B, UNC93B1, PDCD5, IDH2, NUP153, KIF13A, TENT5A, GCSH, MRPL1, HDGFL3, FBLN2, PHKG1, BTBD3, SFMBT1, CLDN15, JADE1, S100A3, ITPR1, INTS15, SLIT3, JAK1, LRP8, CYSTM1, PHLDA3, BAHCC1, EPHX1, NDRG1, RUNDC3B, AGPS, GSAP, SFT2D2, POMGNT1, CUBN, NDUFAF8, SOCS6, PDZD2, ALDH1A3, KIF21B, BDP1, PLD1, DIXDC1, B4GALNT1, ZNF469, EPHB2, FXN, UQCRH, PRKCE, TSPAN15, GMFB, NBEA, AFDN, SUSD6, FLI1, F2RL1, TLCD5, TNK2, CYLD, PPIP5K2, AOPEP, MSMO1, STK24, MTSS1, YPEL2, MDM2, LRIG1, NRP1, ADGRG6, ANAPC1, FRMD4B, DGLUCY, COL18A1, AMPD2, MMP17, ANK1, ANKRD50, ARHGAP18, SNPH, TNFSF18, EXT1, AMOTL1, SLCO2A1, PTPN13, RNF169, HCN2, RPS7, AP3M2, PAPPA, RHBDF2, PCK2, VDR, CORO2B, SATB1, FZD5, MAP2, RASL11A, MISP3, EPB41L1, NES, PPM1L, NFIB, LPGAT1, TGFB1, PTPN4, PRKCI, NETO2, ITGB8, NOTCH1, AEBP2, SP1, GAB1, LMO4, SAMD5, ROMO1, BBC3, BID, SGMS2, TAP1, COL6A2, CCDC24, GNAI1, PRKAR1A, RCAN1, ARHGAP22, FAM199X, ASAP1, MERTK, SREBF1, AZIN1, CRTC3, BEND3, PPP1R37, ZNF462, CAVIN2, ATOSB, LRRFIP1, MYCL, FZD4, ADCK2, RNF213, ALDH3B1, SNX2, SH2D4A, IDI1, HS6ST1, BTG3, BMP1, BHLHE40, UBE2Q1, CDIPT, ARAP2, SYBU, ZNF697, SHROOM2, CMTM8, ATXN1, COL1A1, DYRK3, SNX24, KREMEN1, TLE2, TMEM51, DOCK8, OSGIN2, KCTD11, TRO, TIMP2, SH3RF2, KCTD9, SCD, PIK3CB, CITED2, SESN2, ABCA1, GLIS2, GFPT2, S100A11, PPP2R5B, VILL, SLC12A7, STMN1, RALGPS2, BCORL1, SORD, ENTREP1, DUSP6, IFFO2, KLHL2, RAB43, MMP23B, DLC1, PDE3A, ARHGAP28, SERPINB6, ESF1, DUSP4, RPS28, PNRC1, SMIM19, KIAA0232, PLEKHA7, MSX1, VGLL3, ST3GAL6, CD109, PPP1R2, KIF26B, SH3TC1, CRIM1, HES6, EXOC5, ZBTB47, DHCR24, CDC42SE2, BAIAP2L1, KLHL25, CAPG, MTMR12, PLAGL1, ETFBKMT, CAMK4, IL33, NUS1, NRBP2, ZNF682, DOK1, BMPR1A, MOCS1, TDRP, FZD8, EDN1, SPNS2, SEMA6D, ARL5A, FADS3, MAST4, IL31RA, SLC71A2, PLEKHG2, CLIC1, ELAPOR2, CREB3L2, CA5B, PLK2, NINJ1, ANLN, NAMPT, PLS3, ITPRID2, TNFRSF10D, YPEL5, PARD6B, SPIRE1, ARHGAP5, GCNT2, FOSB, DAXX, PLSCR1, CERS6, RUNX1T1, GJA1, TRIM16, ATP5F1E, FAM184A, ZNF85, NT5E, ERC1, SLC29A1, RUNX1, RTN1, MINDY3, BAZ2A, DDHD2, SEC16B, ELOVL6, TMEM120A, SH3PXD2B, TANC2, SLC30A1, PRMT2IP, PLEKHA6, ARF6, PARP3, PPP1R16B, TBC1D15, DYNC1I2, UNC5B, ANXA1, DAPK2, MCAM, SYNC, MYO1E, RHOJ, KIF18A, PREX2, ISYNA1, RO60, CYRIA, STARD4, RBM28, SHFL, LFNG, GCOM1, GNG12, TEAD2, CALHM5, HSF2, SEMA4D, RASA3, ARL17A, COBLL1, MST1R, GALNT18, LIMK2, U2AF1, SYNPO, CD55, PPP1CC, S1PR2, GATA3, MMP14, DEK, FRAS1, POPDC1, EVC2, KRT8, LONRF1, ZEB2, TAB2, ACADVL, B4GALT5, JUND, TNS1, ADCY7, SLAIN1, ZNF724, ECI2, RBM41, THSD4, H2AJ, GAS6, SNAI1, POR, FBXL7, MMRN1, PURB, PRAG1, LATS2, PTX3, SELENOW, UNC13D, LYN, MAOA, BOLA1, CDC42EP3, ATP11A, SMARCA2, TMEM64, OSBPL9, GATA6, KIAA1217, PSRC1, ATP5MF, TMCC2, CDC42EP4, JAZF1, RARA, POPDC3, DUSP5, TNS3, COPZ2, TSPAN8, RAP1GAP2, CREB3, RAB40B, DOCK5, SLITRK4, PELO, SULF1, COL5A1, NECTIN1, EPB41L4A, SERINC5, EMC10, BNC1, WNT9A, ULK1, CD200, NYNRIN, KLHL18, MTCL1, ANTXR1, CLCF1, BLOC1S2, MOSPD2, TPRG1L, PMAIP1, MOSPD1, RAB24, UCK2, FOXC1, SLC2A1, BEX4, BMP6, CD34, JUN, CCNYL1, SPRED1, COA7, TASP1, GM2A, TNFAIP2, VAT1L, JAG1, COL6A1, EXOC6B, TMEM37, RAB11A, LIMA1, POLD4, AKAP12, PIK3R2, ENTPD4, TIAM2, DDIT4, TBL1XR1, EFEMP1, MYL9, ARHGAP31, SLC37A4, BAIAP2, MEDAG, PPP1R12A, BCAR1, SLC40A1, FNDC4, PDE4A, FLRT2, FBXL19, NCKAP5L, EEIG2, FHIP1A, LHFPL2, DSEL, TNRC18, COX8A, KLF4, MYBL1, ATP8A1, TRIM47, CEMIP, EPHA1, CCDC88C, VPS26A, PREB, DIPK2A, PIAS3, PALD1, AGMAT, TRIM37, TRIB1, FGFR1, CNNM4, RSBN1, TTC7B, SHTN1, PPFIBP2, SMURF1, LRRC75B, CIAO3, NRK, ADAMTSL4, RNPEPL1, KLF9, TRIB2, MMP15, AK1, LOX, HAUS5, TGFBR2, DCBLD2, FMR1, DLG4, VEZF1, LMNB1, HID1, SDC1, ACSL4, CCDC86, EDA2R, SLC44A1, CST3, RBPJ, SGK3, KANSL1L, ERFE, NET1, CD63, JUNB, SCRN1, CEP162, LMLN, PCDH7, HM13, CNEP1R1, MMP2, NT5C2, IFNGR2, PRR5, TDRKH, GALNT2, GCNT1, SORBS1, CACNB2, ENPP4, DAB2, VMP1, CASP8, CPNE8, ABHD4, STX7, DOCK11, GRK5, LXN, VAV2, LDHB, NRARP, TP53INP1, CELF2, FMNL1, NR2F2, BLVRB, SMAD3, TSPAN5, SERPINB9, SQSTM1, COL8A1, PLEKHO2, AGGF1, ITGB5, CERT1, SPRY1, TGFB3, CSF1, PGF, RPIA, SEMA3D, APBB2, SETBP1, MYO1C, FAM43A, PPP1R9B, GDF6, AFAP1L2, DAGLA, AP1S3, ZNF678, ARRB1, ADAMTS9, SYNM, IFI35, KLHL5, FBXL4, ITGA7, RIMS3, KLHL22, TINAGL1, KCTD1, ADCY1, RPL37A, INKA2, NTN4, CAV2, ERO1A, EML1, PHLDB2, PPP1R3B, CHN2, ARSA, FHL3, STYK1, PITPNM1, ZNF700, ALDH1A1, EZR, ABCC1, AGTPBP1, MECOM, MAP1B, LRRC1, F2R, ACSF2, TOR1AIP1, TLK1, ZBTB44, TBL1X, WNT5A, THBD, MFSD2A, HEY1, EFNA5, REPS1, ARAP1, CYP2S1, CDKL5, PDE4B, KDELR3, SMIM3, EHD4, EFNB1, FGF2, ADAM12, ALS2, STAMBPL1, DMXL2, TENT5C, ZSWIM6, TAMALIN, BMP2K, EID1, ZNF121, L2HGDH, IL18, WWC2, NCOR2, PDE4DIP, AACS, RPL28, L3MBTL3, MIF, MPP2, LNPEP, MTMR10, CPD, HLA-E, PIK3R1, S100A16, SH3TC2, SLC35B4, ZDHHC2, PCGF5, OGFRL1, IKZF5, TJP2, VIM, ABCD1, ZNF532, PABPC4L, TBC1D2B, NMNAT2, DTNBP1, PDE3B, ZNF738, RGMB, PLXNA2, PLEKHH3, ZNF681, AIG1, TNFRSF10B, TUFT1, EMILIN2, MEGF6, BRWD3, IRF2, VEGFC, NSMAF, UGDH, PXYLP1, CXXC5, INHBB, GNL2, SLIT2, SHANK3, LOC102724428, DIAPH3, CTNNAL1, CDC42BPA, FAM3C, FGF5, ECHDC2, PIDD1, HCFC1R1, SERTAD4, PCDH19, REV1, SEPTIN8, VLDLR, SDC4, AGPAT4, GRB10, GAMT, ABHD17C, NAA50, UBE2N, CCN2, TCIM, MAP2K2, PCSK5, GDAP2, FST, CDKN1A, NHP2, VAV3, AGAP1, ACKR3, GSDMD, C1QTNF5, PLXNB1, KLF13, KDM3B, RAPGEFL1, BST1, GMPR, IGF2R, RPL35, LPCAT3, ZNF736, SLC19A2, ISG20, SEMA3C, UQCRHL, LPP, SMTN, ZDHHC20, DYRK2, COL4A4, LTBP1, CSGALNACT1, GPRC5B, RHOU, GPR176, GYPC, CHP1, TNFRSF10C, GRAMD1A, SHB, PTMS, IL1RAP, LTV1, CTSC, TMEM158, PRKG1, TKT, BAG4, IL17RC, WNT2B, SIK1, SYDE2, ZFPL1, NHERF1, CLK3, TMTC2, KLC1, ARPC1B, CTDSPL, SYNJ1, PLEKHG5, NID1, DENND4A, DUSP14, SNAI2, CPT1C, RAET1E, PML, B3GNT7, KCNAB1, DENND5B, TGFB2, ZNF185, SMYD3, ZBTB41, AUP1, C8orf44-SGK3, EFR3A, EPB41L2, TSHZ1, USP6NL, ZNF695, LDLR, STOM, LIMD2, MCRS1, PPP1R3D, TMEFF2, MMD, P4HA3, MYO18A, HES1, TCIRG1, LIMCH1, SMAP2, NOL10, SEPTIN9, ACAA2, MBP, MANSC1, PCDHGC5, C2CD5, SLF2, MYRF, TIMP3, CCDC136, IGSF8, RNF8, SLC16A1, ARHGAP44, SHISA5, ZNF598, N4BP2, CRYBG1, SAV1, HMG20B, SRGAP1, ARHGAP42, DISP1, FMN1, MAD2L2, EPB41L4B, IRS2, ALDH1A2, DHX33, KIFC3, TNS2, ANKRD1, RPS6KA5, MLLT11, RTKN, PPP1R2B, RIPOR1, TEK, TICAM1, MARCKS, SAMHD1, USP31, VCAN, RADIL, FAM53A, SLC16A3, SH3BP5, HSPBAP1, KIF2A, SSX2IP, PLXND1, INPP5K, ADAM9, ST3GAL1, ADGRA2, CREB3L1, ANKRD28, MYZAP, MAPRE2, GULP1, TFDP2, PDE5A, B4GALT4, EHD1, LIPT1, LRRC4, COL8A2, SMC6, TEAD4, IGF2, CCDC50, CALCRL, CKB, AK5, CAMK2G, MYO7A

Column: res-133-1022-s005.xlsx-CLUSTERING_FIG_6E-Unnamed_2
Genes (426): ARAP2, SYNJ1, GCSH, VCAN, COL8A1, SAP30, INKA2, PALD1, ACSL4, FRAS1, ANK1, SLC19A2, ZNF724, ZDHHC2, TNS2, ADAMTS4, ARHGAP28, KIF26B, DUSP4, DSEL, DENND5B, HEG1, PXYLP1, ESF1, ARL4D, AGPAT4, AP1S3, CYRIA, TUFT1, AP3M2, TGFB3, SPRY2, MMP15, ARPC1B, CTNNAL1, MAOA, L3MBTL3, LMNB1, ACKR3, P4HA3, CPNE8, ARHGAP31, YPEL2, NCEH1, GMPR, SFMBT1, CKB, PLEKHA6, CCDC136, LRRFIP1, IL1RAP, SETBP1, SMC6, ALS2, AFAP1L2, PAWR, PPP1R9B, KRT7, DEK, CD55, TEAD4, GATA6, WWC2, PLXNB1, TDRKH, MPP2, EPB41L4A, SEPTIN9, CASP8, BAIAP2L1, KLF13, CD200, TNK2, DOCK8, PIDD1, TNFAIP2, NRARP, CSGALNACT1, PLD1, MMRN1, GFPT2, STAMBPL1, TSPAN15, MAN1A1, MFSD2A, GRB10, SSX2IP, ANKRD1, SHANK3, DIAPH3, LRIG1, JUNB, CTSC, TRIM37, RUNX1T1, SPIRE1, SGMS2, ADAM9, LHFPL2, TJP2, PRMT2IP, PDE4DIP, LIFR, SH3BP5, THSD4, AJUBA, SEC16B, FZD8, TMEFF2, TMEM37, MTCL1, MAST4, GRAMD1A, TENT5C, VLDLR, MGLL, CELF2, USP31, CITED2, NET1, PLEKHO2, DHCR24, MEDAG, MYBL1, AFAP1, DIXDC1, FBXL7, DGLUCY, RGMB, TRIB1, RALGPS2, BMP2K, GNG12, MSMO1, OGFRL1, FBXL4, PPM1L, INHBB, POPDC3, CLMN, TEK, SCD, RCAN1, PDZD2, JADE1, SLIT2, ADCK2, VAT1L, PTX3, ADGRA2, ZNF469, GBE1, GALNT2, PML, DDIT4, MOSPD2, REP15, RAP1GAP2, RASSF4, FBLN5, MAP2, TIMP3, FHIP1A, LOXL1, PARD6B, SH3TC2, ANLN, TLCD5, PLEKHG5, TAMALIN, PCGF5, SEMA3A, MLLT11, SLC40A1, CCND1, UGDH, SLC30A1, IGF2R, SULF1, TEAD2, PIK3R1, SRGAP1, CDKL5, PDCD5, BLVRB, ALDH1A3, TRO, COL4A4, PRKCI, EFNA5, KCTD9, SH2D4A, TGFBR2, ZNF532, NBEA, CA13, PSRC1, NHERF1, TMEM51, LIMD2, TINAGL1, ABCA1, SNAI1, GJA1, SPNS2, PPP1R16B, CAV2, PCDHGC3, EPS8, KCNAB1, EZR, PLAGL1, TMEM158, KIFC3, SCRN1, LRRC4, FADS3, ULK1, PCDHGC5, KLF4, EML1, PCDH7, CADM1, FRMD4B, RALGAPA2, EXT1, PIEZO2, EMC10, AOX1, TRIB2, NID1, SNAI2, FAM53A, FMN1, CD44, ZNF185, RHOJ, CDKN1A, TNFRSF10D, TSHZ1, PCDH18, SLIT3, RUNX1, CSF1, ENTREP1, SLCO2A1, GASK1B, MYZAP, TASP1, FLRT2, KREMEN1, HEY1, SH3PXD2B, ARHGAP42, ATP8A1, RAET1E, KLF9, ME2, LATS2, CCN2, BBC3, USP6NL, RTKN, SUSD6, PLXNA2, PRKD1, ZNF695, KIF18A, LIMK2, BHLHE41, JAK1, ECI2, GNL2, SMIM19, ADGRE5, MBP, DAGLA, TGFB2, MYL9, FGF2, CD109, PLXND1, LTBP1, DOCK5, PCDH19, MANSC1, CCDC88C, CRIM1, CAMK4, ATP2B4, GLRB, LFNG, NAMPT, PDE4B, BMP1, SMAD3, TNFRSF10C, GYPC, ERCC1, UNC13D, COL8A2, IGF2, JAG1, EIF5A2, HID1, ARL4A, STARD4, UCK2, PGF, TRIM47, SH3TC1, COBLL1, B4GALT4, CTDSPL, NDRG1, PLOD2, TP53INP1, SAMD5, ADD3, TGFB1, DCBLD2, MERTK, MTMR10, IL33, MMP2, PRAG1, CD34, PNRC1, AZIN1, EDA2R, VAV3, NOTCH1, TRIM16, DAPK2, LOX, HES1, PEA15, PPFIBP2, MTSS1, SHROOM2, MMP14, CALCRL, DUSP6, IRS2, GLIS2, KRT8, COL18A1, LDLR, PTPN4, ADGRG6, ECHDC2, EFEMP1, ITPRID2, SYDE2, CERS6, TGM2, BMPR1A, SPTBN1, SNX24, THBD, ALDH1A1, MAFK, GAB1, LIMCH1, CUBN, VEGFC, SEMA3D, SMARCA2, ST3GAL1, CYLD, LIMA1, EFNB1, C2CD5, UCP2, RAB11FIP2, ANXA1, TANC2, TPBG, VAV2, MSX1, LRP8, CCDC50, MYO7A, GCNT1, VGLL3, NIBAN2, CDC42EP3, CORO2B, PRR5, GULP1, ATXN1, PLEKHG2, PRKCE, IDI1, ARRB1, SPRY1, FLI1, LYN, UNC5B, GRK5, TNFRSF10B, NRP1, ASAP1, PAPPA, KIAA1217, PDE5A, FST, KRT18, SATB1, STXBP6, KIF21B, SDC4, ADAMTS9, RHOU, SEMA3C, CDR2L, PCK2, NYNRIN, BTG3, FMNL1, RTN1, SLC37A4, TCIM, WNT9A, NECTIN1, RAB43

Column: res-133-1022-s005.xlsx-DisGeNET_FIG_S5-Gene
Genes (54): VCAN, PDE5A, SMAD3, HES1, IL33, ABCA1, ASAP1, CTSC, MMRN1, CASP8, EFNA5, KLF4, PLD1, EFEMP1, TGFB1, IGF2, STAMBPL1, GATA6, FBLN5, PTX3, ANK1, ADAMTS4, JUNB, LOX, FGF2, SDC4, FLI1, BMPR1A, TSHZ1, UCP2, TIMP3, SH3PXD2B, NOTCH1, TGFB3, NDRG1, MMP14, LDLR, GJA1, COL18A1, THBD, HEY1, CD44, PML, CSF1, ACSL4, JAG1, LOXL1, TGFB2, MBP, CCND1, MMP2, ARHGAP31, ACKR3, TGFBR2

Column: res-133-1022-s005.xlsx-GREAT_OUTPUT_FIG_6H-Unnamed_7
Genes (253): PRR5, CLMN, LOXL1, DSEL, CA13, PLOD2, LHFPL2, EFEMP1, LRRC4, GULP1, LIFR, SH3BP5, CCN2, SNX24, TINAGL1, TJP2, ARHGAP42, SPTBN1, IL1RAP, MMP14, LOX, GRK5, DUSP6, RAB11FIP2, GASK1B, TMEM51, NHERF1, SLC30A1, HEY1, EFNA5, RTN1, RTKN, ARPC1B, AFAP1L2, PLD1, OGFRL1, CASP8, POPDC3, RALGPS2, PCDH7, WWC2, ADAMTS9, STXBP6, AP1S3, PAPPA, KRT8, PLXNA2, RHOJ, SH2D4A, KLF4, CADM1, LMNB1, ADCK2, GAB1, COL8A1, GATA6, MYBL1, DIAPH3, TGM2, SHROOM2, FZD8, EPB41L4A, AGPAT4, ARHGAP31, PPM1L, SPNS2, TNFRSF10D, MEDAG, TNFRSF10C, COBLL1, PIEZO2, DOCK5, ESF1, ARL4A, CRIM1, SPIRE1, TRIB1, LTBP1, KIF18A, CKB, RUNX1T1, SETBP1, FST, PIDD1, TRIB2, MTSS1, PARD6B, SMAD3, TMEM158, KLF9, ANLN, CD109, TIMP3, PRAG1, LYN, EPS8, TGFB3, EXT1, TNK2, LIMK2, VCAN, MAN1A1, DAGLA, VGLL3, HES1, CD200, TLCD5, CITED2, SATB1, BBC3, SEMA3C, PNRC1, PDE4B, LRRFIP1, PLAGL1, TGFBR2, C2CD5, BMP2K, CDC42EP3, SYDE2, PDZD2, GMPR, COL18A1, SH3PXD2B, PLEKHA6, TPBG, FHIP1A, VLDLR, UCP2, SLIT3, FBLN5, USP6NL, EZR, GCNT1, ADD3, TCIM, ATXN1, ASAP1, GRAMD1A, CERS6, MYL9, JAG1, MAST4, AZIN1, SLIT2, ARHGAP28, KIAA1217, SEMA3A, ZNF185, GJA1, NBEA, PCDH18, MTMR10, ALDH1A1, SPRY2, ANKRD1, ENTREP1, CSF1, DUSP4, PRKCE, PXYLP1, SNAI2, UNC5B, EMC10, FBXL7, PRKD1, KIF26B, MMRN1, CD44, ST3GAL1, ANK1, PDE5A, SMC6, TASP1, TAMALIN, TNFRSF10B, NIBAN2, PAWR, AFAP1, RHOU, NDRG1, AJUBA, RGMB, MAP2, PDE4DIP, PCDHGC5, CYRIA, GLRB, FLRT2, DCBLD2, PCGF5, B4GALT4, CELF2, FMN1, KCNAB1, SLCO2A1, INHBB, TENT5C, PIK3R1, DOCK8, TMEFF2, RAP1GAP2, VAV3, IRS2, SSX2IP, ECI2, CTSC, THSD4, SMARCA2, JADE1, PCDH19, CPNE8, CSGALNACT1, ADAM9, BTG3, SEC16B, LATS2, GNL2, TMEM37, CAV2, SEMA3D, NRP1, GRB10, CCND1, ERCC1, ABCA1, CORO2B, CUBN, JAK1, MERTK, INKA2, BAIAP2L1, PEA15, MPP2, FADS3, CD55, NOTCH1, PRMT2IP, ATP2B4, ACSL4, JUNB, LDLR, BHLHE41, TGFB2, ZDHHC2, SAMD5, LIMCH1, CD34, KLF13, ARRB1, LRIG1, SCD, ACKR3

Column: res-133-1022-s003.xlsx-SECRETOME_MOUSE_CALC_FIG_S2C-Unnamed_0
Genes (11): IGSF8, COL6A1, TGFB2, ID1, FBLN2, VIM, TIMP3, LDLR, ERFE, LRP8, LOXL3
